Paper: PMC9520478
Gene lists read by software from the paper's tables and supplementary files (Rummagene). Names were converted to human gene symbols, whatever the organism studied; row order is not kept.

Column: Table_2.xlsx-Overexpression_of_the_IFIT5-Unnamed_0; Table_2.xlsx-IFIT5_RNA_Interference-Unnamed_0
Caption: ARV infection by real-time quantitative PCR. The results are shown in Figure 9 and **Supplementary Table 2**  Supplementary data-innate immune signaling pathways  Click here for additional data file
Genes (7): IFIH1, MAVS, TBK1, IRF7, DHX58, TRAF6, TRAF3

Column: Table_1.xlsx-Spleen-Unnamed_0; Table_1.xlsx-Bursa_of_Fabricius-Unnamed_0; Table_1.xlsx-Thymus-Unnamed_0
Caption: in the spleen, bursa of Fabricius, and thymus are shown in Figures 5–7 and **Supplementary Table 1**  Supplementary data-values for each animal  Click here for additional data file
Genes (7): EIF2AK2, IFITM3, IFI27, IFI6, SMOC1, IFIT5, MX1

Column: fmicb-13-998505.nxml--Gene
Caption: GenBank, primers for the ARV σC gene, IFN, and ISGs were synthesized by Invitrogen (**Table 1**)  Primers used in this studyARV σCIFN-αIFN-βOASIFITM3MXPKRViperinIFIT5ISG12ZFP313IFI6MDA5LGP2MAVSTRAF3TRAF6IKKεTBK1IRF7NF-κBGAPDH
Genes (15): IFITM3, TRAF3, IRF7, IFIT5, EIF2AK2, DHX58, TRAF6, MX1, MAVS, SMOC1, IFI6, IFI27, TBK1, GAPDH, IFIH1
